Paper: PMC4715465
Source: Rummagene, which extracts columns of genes from supplementary tables. Genes are given as human symbols even where the study used another organism, and not in the table's order.

Column: peerj-04-1569-s006.csv--Gene
Caption: relative expression of the top 200 immune transcripts is shown in Fig. 8 (see **Table S6**)  Immune transcripts identified in the milk transcriptomeAll immune transcripts identified in the milk transcriptome and their relative expression (FPKM)  Click here for additional data file
Genes (684): A1BG ABCA1 ABCE1 ABCG1 ABHD16A ABI1 ACP1 ACVR1B ADA ADAM17 ADAM9 ADAMDEC1 ADAR ADGRE3 ADIPOQ ADORA2A ADORA3 AFDN AGER AHR AIF1 AIM2 AIMP1 ALCAM ALOX5AP ANXA11 APP AQP9 ARF6 ARHGDIB ARRB1 ARSL ART1 ATF1 ATF4 ATL1 ATL2 ATM ATP6V0A2 ATRN AXL AZGP1 B2M B3GALNT1 BAD BAG1 BAG3 BAG4 BAG6 BAK1 BANF1 BAX BCAP31 BCL10 BCL11A BCL2 BCL2L10 BCL7B BCL7C BDKRB1 BIRC3 BIRC5 BLK BLNK BPI BSG BST1 BTN1A1 C1QA C1QBP C1QC C1QTNF1 C1QTNF5 C1S C2 C3 C4BPA CALR CAMK1D CAMLG CAPRIN2 CARD11 CASP10 CASP8 CASP8AP2 CBL CCL24 CCL25 CCL28 CCN2 CCND1 CCNDBP1 CCR1 CCR3 CCR4 CCR5 CCR6 CCR7 CCR9 CCRL2 CD101 CD14 CD151 CD163 CD164 CD177 CD180 CD2 CD200R1 CD22 CD244 CD274 CD28 CD2AP CD33 CD38 CD3D CD3E CD4 CD40LG CD44 CD5 CD53 CD63 CD68 CD69 CD7 CD72 CD74 CD79A CD79B CD80 CD82 CD83 CD84 CD86 CD8B CD9 CEBPA CEBPB CERT1 CFB CFD CHIA CHST4 CIITA CISH CLEC4E CLIP1 CLU CMKLR1 CNIH1 CNR2 COLEC12 CP CPB2 CR1 CRADD CREB1 CRISP3 CSF1 CSF2RA CSK CST4 CST7 CTNNB1 CTSC CTSL CX3CR1 CXCL8 CXCL9 CXCR2 CXCR3 CXCR6 CYSLTR1 CYTH1 DAP DAP3 DAPK1 DCBLD2 DCSTAMP DDA1 DDAH2 DDR1 DDT DEF6 DEFB121 DEFB4A DGKD DIDO1 DOCK1 DPP8 DST EDN1 EFEMP2 EGF EGR1 EIF2AK2 EIF3M ELK4 ELMO2 ELMO3 ELP1 ENTPD2 ENTPD5 EPCAM ETS1 F10 F11R F13A1 F2R F2RL1 F2RL2 F3 F8 FASLG FCER1G FCER2 FCGR3A FCGRT FCN1 FCN3 FFAR2 FGL2 FKBP1A FKBP8 FKBPL FLT3 FLT3LG FN1 FOXK2 FOXN2 FPR1 FPR3 FTH1 FTL FUT7 FYB1 GADD45B GATA3 GBP1 GBP4 GCH1 GCNT2 GFUS GGCX GIMAP5 GNAQ GNE GP1BA GPR183 GPR65 GPR84 GPX2 GSTM1 GTPBP1 GYPC HAPLN3 HAVCR2 HCK HFE HM13 HMGB2 HNMT HPR HRH4 HSF1 HSF2 HSPA1L HSPA8 HSPD1 HTR6 ICAM1 ICOSLG ID1 IDO1 IER3 IFI27 IFI35 IFIT5 IFNAR1 IGF1 IGF2R IK IKBKE IKBKG IKZF1 IKZF2 IKZF3 IKZF4 IL10 IL10RB IL11RA IL12RB1 IL12RB2 IL13RA1 IL15 IL15RA IL16 IL17RA IL17RB IL17RC IL17RE IL18BP IL18R1 IL18RAP IL1A IL1B IL1R1 IL1R2 IL1RAP IL1RN IL20 IL20RA IL21R IL25 IL27 IL27RA IL2RA IL2RB IL2RG IL33R IL3RA IL5 IL6 IL6R IL6ST IL7R ILF2 ILF3 INPP5D IRAK1BP1 IRAK3 IRAK4 IRF1 IRF2 IRF3 IRF4 IRF5 IRF8 IRF9 ISG15 ITCH ITGA1 ITGA2 ITGA2B ITGA3 ITGA4 ITGAL ITGAM ITGAV ITGB1 ITGB1BP1 ITGB4 ITGB5 ITK JAK3 JAM2 JUN KANK1 KEL KIR2DL1 KLRC4 KMT2A KPTN LCK LCP2 LGALS1 LGALS3 LGALS3BP LGALS8 LIF LITAF LMTK1 LPAL1 LPL LRBA LRP1 LRPAP1 LTA LTB LTB4R LTF LY75 LY86 LY96 LYZ MAEA MAFB MAGEC1 MAP2K1 MAP2K6 MAP3K1 MAP3K14 MAP3K2 MAP3K4 MAP3K7 MAP4K4 MAPK1 MAPK12 MAPK13 MAPK3 MAPK8 MAPK9 MAPKAPK2 MAPKAPK5 MARCO MAX MAZ MCFD2 MCL1 MCM3AP MED1 MIF MLLT1 MLLT3 MLLT6 MMD MMP9 MMRN1 MOG MPL MR1 MRC2 MS4A1 MST1R MUC1 MVK MYD88 NCF2 NCF4 NCOA4 NECTIN1 NECTIN2 NFAT5 NFATC1 NFATC3 NFIB NFIL3 NFKBIA NFKBIB NFKBIZ NINJ1 NKG7 NKIRAS1 NKRF NKTR NLRP3 NOD1 NOD2 NOTCH1 NOTCH3 NOTCH4 NR3C1 NRP1 NRP2 NT5E NTF4 OAS1 OAS3 OASL OSMR PABPC4 PACS1 PADI4 PAFAH2 PBX2 PBX4 PCGF2 PDCD2 PDCD4 PDCD6 PDE7A PDGFA PDIA3 PGLYRP1 PI3 PIGA PIGR PLA2G4A PLAU PLXNB1 PML PPARD PPARG PPIB PRELID1 PREX1 PRF1 PRKCD PRKRA PRNP PRRC2A PSMA1 PSMA2 PSMA3 PSMA6 PSMA7 PSMB1 PSMB10 PSMB2 PSMB3 PSMB4 PSMB5 PSMB7 PSMB9 PSMC4 PSMC5 PSMD1 PSMD10 PSMD11 PSMD12 PSMD2 PSMD3 PSMD4 PSMD5 PSMD8 PSMD9 PSME1 PTCRA PTGER4 PTGES PTGS2 PTPN1 PTPN13 PTPN6 PTPN9 PTPRC PTPRCAP PTPRJ RAC2 RELA RELB RELT RETN RFX1 RFXANK RFXAP RGS1 RHCE RHCG RIPK1 RIPK2 RNASE7 RNF112 RNF216 RPL3 RPL7 S100A1 S100A11 S100A12 S100A2 S100A4 S100A8 S100A9 SAMHD1 SARM1 SART3 SCARB1 SCUBE3 SELL SEMA3A SEMA4D SERPINA3 SERPINB2 SERPINE1 SERPING1 SERPINI2 SET SFSWAP SFTPD SGSM3 SIGIRR SIGLEC9 SIGMAR1 SIRPB1 SIVA1 SKAP1 SKIC2 SLAMF1 SLC3A2 SLC7A5 SOCS2 SOCS3 SOD1 SP2 SPA17 SPARC SPG21 SPP1 SPTB SRC ST6GAL1 STAP1 STAT1 STAT3 STAT4 STAT5A STAT5B STAT6 SYTL1 TAB2 TAL1 TANK TAP1 TAP2 TAPBP TAPBPL TBX21 TBXAS1 TCF7 TDP2 TEC TFRC TG TGFA TGFB1 THAP12 THY1 TIA1 TIAM1 TICAM1 TLR1 TLR2 TLR3 TLR4 TLR5 TLR7 TLR8 TLR9 TMX1 TNF TNFAIP1 TNFAIP2 TNFAIP3 TNFRSF10B TNFRSF11B TNFRSF1A TNFRSF25 TNFRSF6B TNFSF10 TNFSF12 TNFSF13B TNFSF15 TNFSF9 TOLLIP TONSL TPT1 TRAF2 TRAF3 TRAF4 TRAF5 TREM2 TRIM14 TRIM22 TRIM32 TRIM34 TRIM38 TRIT1 TRPC4AP TSC22D3 TSPAN1 TSPAN7 TUBB TXK TXLNA TXLNG TYROBP UBE2H VAV1 VEGFA VIPR1 VNN2 VPREB1 WARS1 WAS WASL WIPF1 XBP1 YARS1 YBX1 YTHDF2 ZEB1 ZFPM1
